Paper: PMC2790878
Gene lists read by software from the paper's tables and supplementary files (Rummagene). Names were converted to human gene symbols, whatever the organism studied; row order is not kept.

Column: gkp721.nxml--Unnamed_0
Caption: As expected, the more dilution points used for Cq level IRC, the lower the (**Table 2**)  IRC on Cq level using a five-point serial dilution series of external standards run in parallel with the 366 patient samples on three different qPCR platforms ( n: n highest dilution points used)7900HT versus LC480ARHGEF7HIVEP2HPRT1MRPL3NRCAMSDHATNFRSF25UBCAveragec7900HT versus CFX384CFX384 versus LC480
Genes (8): ARHGEF7 HIVEP2 HPRT1 MRPL3 NRCAM SDHA TNFRSF25 UBC
